Paper: PMC10567853
Gene lists read by software from the paper's tables and supplementary files (Rummagene). Names were converted to human gene symbols, whatever the organism studied; row order is not kept.

Column: 41419_2023_6172_MOESM3_ESM.xlsx-USP1vsEM-Gene_name
Caption: identified 384 upregulated proteins and 236 proteins with reduced ubiquitination (Supplementary Tables 4 and **5**)  supplementary table 5: mass spectrometry
Genes (1858): AAAS, AAMP, AAR2, AARS1, AASDHPPT, ABCB6, ABCC1, ABCC4, ABCE1, ABCF2, ABR, ABRAXAS2, ACBD3, ACIN1, ACLY, ACOT7, ACOT9, ACP1, ACSL1, ACSL4, ACTN4, ACTR10, ACTR1A, ACTR2, ACTR3, ACTR8, ADAM10, ADAR, ADD3, ADH5, ADI1, ADRM1, ADSL, AHCTF1, AHCY, AHSA1, AIP, AK1, AK2, AK4, AKAP12, AKR1B1, ALCAM, ALDH3A2, ALDOA, ALDOC, ALG1, ALG11, ALG5, ALYREF, AMOT, ANAPC5, ANAPC7, ANK3, ANKFY1, ANKHD1, ANP32B, ANP32E, ANXA11, ANXA2, ANXA5, ANXA6, ANXA7, AP1B1, AP1G1, AP1M1, AP1S2, AP2A2, AP2M1, AP2S1, AP3B1, AP3D1, AP3M1, AP3S1, API5, APLP2, APOBEC3C, APOE, APOL2, APP, APRT, ARCN1, ARF6, ARHGDIA, ARIH1, ARIH2, ARL1, ARL15, ARL2, ARL6IP4, ARL6IP5, ARL8A, ARMC1, ARMC6, ARMCX3, ARPC2, ARPC3, ARPC4, ASCC3, ASNS, ATAD3B, ATF7, ATF7IP, ATG9A, ATIC, ATL2, ATP11C, ATP1A1, ATP1B3, ATP2A2, ATP2B1, ATP2B4, ATP5F1A, ATP5F1B, ATP5MG, ATP5PD, ATP5PO, ATP6AP1, ATP6V0A1, ATP6V0D1, ATP6V1A, ATP6V1B2, ATP6V1E1, ATR, ATXN10, ATXN3, ATXN7L3B, AURKA, AURKB, B4GAT1, BAG1, BAG2, BAG6, BAIAP2, BAIAP2L1, BANF1, BARD1, BASP1, BAX, BAZ1A, BAZ1B, BAZ2A, BCAP31, BCAS2, BCCIP, BCLAF1, BDH2, BET1, BID, BIRC6, BLOC1S1, BLVRA, BPGM, BPNT1, BPTF, BRAP, BRCC3, BRK1, BSDC1, BSG, BTAF1, BTF3, BTN2A1, BUB1, BUB3, BUD31, BZW1, BZW2, C15orf40, CAAP1, CACYBP, CAD, CADM1, CALD1, CALM3, CALR, CALU, CAMK2D, CAND1, CANX, CAP1, CAPN1, CAPN2, CAPNS1, CAPRIN1, CAPZA1, CASK, CBFB, CBR1, CBX1, CBX3, CBX5, CCAR1, CCAR2, CCDC47, CCDC50, CCDC6, CCDC8, CCNA2, CCNB1, CCNB2, CCT2, CCT3, CCT4, CCT5, CCT6A, CCT7, CCT8, CD46, CD99, CDC123, CDC23, CDC27, CDC37, CDC42, CDC45, CDC5L, CDC73, CDCA8, CDH2, CDIPT, CDK1, CDK2, CDK4, CDK5, CDK5RAP2, CDKN2AIP, CDYL, CELF1, CENPF, CENPH, CENPU, CEP131, CEP290, CEP78, CEP97, CERS1, CETN2, CFAP20, CFAP298, CFAP36, CFL1, CGN, CHD1L, CHD4, CHERP, CHMP2A, CHMP2B, CHMP4B, CHP1, CHTOP, CISD1, CISD2, CKAP2, CKAP5, CKB, CKS1B, CLDND1, CLIC1, CLIC4, CLINT1, CLP1, CLPTM1, CLTA, CLTC, CMAS, CMSS1, CNNM3, CNOT2, CNOT9, CNP, COA7, COMMD8, COPA, COPB1, COPB2, COPE, COPG1, COPG2, COPS2, COPS3, COPS5, COPS6, COPS7A, COPS7B, COPZ1, CORO1C, COX4I1, COX5B, COX6B1, COX6C, COXFA4, CPNE1, CPNE3, CPOX, CPSF2, CPSF6, CPT1A, CRABP2, CRNKL1, CS, CSDE1, CSE1L, CSNK1A1, CSNK1E, CSNK1G3, CSNK2A1, CSPG4, CSTF2, CTBP2, CTH, CTNNA1, CTNNB1, CTNNBL1, CTNND1, CTPS1, CTR9, CTTN, CUEDC2, CUL1, CUL2, CUL3, CUL4B, CUL5, CUTA, CYB5B, CYB5R1, CYB5R3, CYCS, CYP51A1, DAG1, DARS1, DARS2, DAXX, DBI, DBN1, DCAF8, DCAKD, DCPS, DCTN1, DCTN2, DCTN3, DCTN4, DCUN1D1, DCUN1D5, DCXR, DDB1, DDI2, DDOST, DDT, DDX1, DDX17, DDX19A, DDX21, DDX39A, DDX39B, DDX3X, DDX41, DDX46, DDX47, DDX5, DDX6, DEK, DENR, DFFB, DHCR24, DHCR7, DHFR, DHPS, DHX15, DHX33, DHX36, DHX9, DIABLO, DIMT1, DIP2B, DIS3, DLG1, DNAJA1, DNAJA2, DNAJB1, DNAJB12, DNAJB6, DNAJC11, DNAJC5, DNAJC7, DNAJC8, DNAJC9, DNM1L, DNMT1, DNMT3A, DNTTIP1, DNTTIP2, DONSON, DPM1, DPY30, DRG1, DSG2, DSTN, DTD1, DTYMK, DUSP9, DUT, DVL2, DYNC1H1, DYNLRB1, DZIP3, EBNA1BP2, ECHS1, ECI1, EDF1, EDRF1, EED, EEF1A1, EEF1A2, EEF1D, EEF1G, EEF2, EEPD1, EFHD2, EFR3A, EFTUD2, EGFR, EHD4, EIF1, EIF1AX, EIF2AK2, EIF2B1, EIF2S2, EIF2S3, EIF3A, EIF3B, EIF3C, EIF3D, EIF3E, EIF3G, EIF3H, EIF3I, EIF3K, EIF3L, EIF3M, EIF4A1, EIF4A3, EIF4E, EIF4E2, EIF4G1, EIF4G2, EIF5A, EIF5B, ELAVL1, ELAVL2, ELMOD2, ELOC, ELP2, ELP3, EMC4, EMC8, EMD, EMG1, EML4, ENO1, ENO2, ENSA, ENY2, EPB41, EPB41L2, EPB41L3, EPB41L5, EPHX1, EPN1, EPRS1, EPS15, EPS15L1, ERCC2, ERGIC2, ESD, ESYT1, EWSR1, EXOC1, EXOC4, EXOC7, EXOC8, EXOSC10, EXOSC3, EXOSC8, EXOSC9, EZH2, EZR, F11R, FADS1, FADS2, FAF1, FAF2, FAIM, FAM114A2, FAM120A, FAM120B, FAM162A, FAM171A2, FAM50A, FAM91A1, FANCD2, FANCI, FAR1, FARSA, FARSB, FASN, FASTKD4, FBL, FBXO22, FBXO3, FCHO2, FDFT1, FDPS, FEN1, FHL1, FHL3, FIBP, FIS1, FKBP1A, FKBP3, FKBP4, FKBP5, FKBP8, FLNA, FLNB, FLOT1, FLOT2, FLVCR1, FOCAD, FOXC1, FOXK1, FRYL, FTO, FTSJ3, FUBP1, FUS, FXR1, FXR2, G3BP1, GABARAPL2, GADD45GIP1, GANAB, GAPDH, GAPVD1, GARS1, GART, GATD3, GBF1, GCA, GCN1, GDAP2, GDI2, GDPD1, GEMIN4, GEMIN5, GET4, GFPT1, GGPS1, GHITM, GIGYF2, GINS1, GIPC1, GJA1, GK, GLMN, GLO1, GLRX3, GLUD1, GLUL, GMFB, GMPS, GNA11, GNA13, GNAI1, GNAI2, GNAI3, GNAQ, GNB1, GNE, GNG12, GNG7, GNL2, GNL3, GOLGA2, GOLGB1, GOLT1B, GORASP2, GOSR1, GPAA1, GPI, GPM6B, GPRC5C, GPS1, GPX8, GRB2, GRPEL1, GRSF1, GSK3A, GSPT1, GSR, GSTM3, GSTO1, GSTP1, GTF2B, GTF2F2, GTF2H1, GTF2I, GTF3C1, GTF3C3, GTF3C4, GTF3C5, GTPBP4, H1-0, H1-10, H4C1, HACD3, HADHA, HARS1, HAT1, HAUS6, HAUS7, HBS1L, HCFC1, HDAC1, HDAC2, HDDC3, HDGF, HDGFL2, HDLBP, HEATR1, HEATR3, HECTD1, HECTD3, HELLS, HERC2, HERC4, HGS, HIF1AN, HIKESHI, HINT1, HIP1, HK1, HK2, HLA-B, HLA-C, HLTF, HM13, HMGA1, HMGB1, HMGB2, HMGB3, HMGN2, HMGN5, HMOX1, HMOX2, HNRNPA0, HNRNPA1, HNRNPA2B1, HNRNPA3, HNRNPAB, HNRNPC, HNRNPD, HNRNPDL, HNRNPF, HNRNPH1, HNRNPH2, HNRNPH3, HNRNPK, HNRNPL, HNRNPM, HNRNPR, HNRNPU, HNRNPUL1, HP1BP3, HPCAL1, HPF1, HPRT1, HSD17B11, HSD17B12, HSD17B4, HSDL1, HSDL2, HSP90AA1, HSP90AB1, HSP90B1, HSPA1B, HSPA4, HSPA5, HSPA8, HSPA9, HSPBP1, HSPD1, HSPE1, HSPH1, HTATIP2, HTATSF1, HTRA2, HTT, HUS1, HUWE1, IARS1, IDE, IDH3B, IFIT5, IFT25, IGF2BP1, IGF2BP2, IGF2BP3, ILF2, ILF3, ILK, IMMT, IMPDH1, IMPDH2, INA, INCENP, INF2, INPPL1, INSR, INTS11, INTS3, INTS7, IPO4, IPO5, IPO9, IQCB1, IQGAP1, IRAK1, IRS4, IST1, ISYNA1, ITCH, ITGA5, ITGB1, ITPA, ITPRIP, ITSN2, IWS1, JAM3, JMJD6, JPT1, JUN, JUP, KARS1, KCMF1, KCTD10, KDM1A, KDM4B, KDM5B, KDM5C, KEAP1, KHDRBS1, KHSRP, KIDINS220, KIF11, KIF14, KIF1A, KIF20A, KIF23, KIF2A, KIF2C, KIF5B, KIFC1, KIRREL1, KLHDC4, KNOP1, KPNA1, KPNA2, KPNA6, KPNB1, KRT18, KTN1, LAMP1, LAMTOR1, LANCL1, LAP3, LARP1, LARP4B, LARS1, LAS1L, LBR, LDHA, LDHB, LEMD3, LLGL1, LMAN1, LMAN2, LMBRD2, LMF2, LMNA, LMNB1, LMNB2, LRBA, LRPPRC, LRRC1, LRRC41, LRRC59, LRSAM1, LSM14B, LSR, LSS, LTA4H, LUC7L2, LYAR, LYPLA2, MACROH2A1, MAD2L1, MAD2L2, MAGED1, MAGED2, MAGOH, MAIP1, MANF, MAP2K2, MAP2K3, MAP3K7, MAP4, MAPK1, MAPK14, MAPK3, MAPRE1, MAPRE2, MARCKS, MARK2, MARK3, MARS1, MAT2A, MAT2B, MATR3, MBLAC2, MBOAT7, MCAM, MCL1, MCM2, MCM3, MCM3AP, MCM4, MCM5, MCM6, MCM7, MCMBP, MDH1, MDN1, MEAF6, MED10, MED14, MED15, MED16, MED27, MED6, MEN1, MFAP1, MFN1, MFN2, MGA, MGST3, MIA3, MID1, MIF, MINDY3, MIOS, MIX23, MKI67, MKRN2, MLLT11, MMS19, MMS22L, MORC3, MORC4, MORF4L1, MORF4L2, MOV10, MPP2, MPRIP, MPZL1, MRPL12, MRPL50, MRPS23, MRPS31, MRPS9, MSH2, MSH6, MSI1, MSN, MTA1, MTA2, MTAP, MTARC1, MTCH1, MTCH2, MTDH, MTHFD1, MTOR, MTPN, MTR, MTREX, MTX1, MYBBP1A, MYCBP2, MYEF2, MYH10, MYH9, MYL6, MYO1B, MYO1C, MYO6, NAA15, NAA50, NAE1, NAMPT, NAP1L1, NAP1L4, NAPA, NARS1, NASP, NCAPD2, NCAPG, NCAPG2, NCKAP1, NCLN, NCR3LG1, NDC1, NDUFA10, NDUFA12, NDUFA6, NDUFA8, NDUFAF4, NDUFB6, NEDD8, NEK9, NEMF, NF2, NFRKB, NFXL1, NGLY1, NIFK, NIP7, NIPBL, NISCH, NKRF, NMD3, NME1, NOB1, NOC4L, NOL11, NOL9, NOLC1, NOM1, NOMO3, NONO, NOP16, NOP56, NOP58, NOP9, NOSIP, NPC1, NPLOC4, NPM1, NR2F1, NRAS, NRP1, NSDHL, NSUN2, NT5C3A, NTMT1, NUB1, NUCLEOLIN, NUDC, NUDCD3, NUDT21, NUDT5, NUF2, NUMA1, NUMB, NUP107, NUP133, NUP153, NUP155, NUP160, NUP188, NUP205, NUP210, NUP37, NUP43, NUP50, NUP85, NUP88, NUP93, NUP98, NUTF2, NVL, OAT, OBI1, OCLN, OGA, OGFOD1, OGFR, OGT, ORC3, ORC5, OSBP, OSBPL11, OTUB1, OTUD5, OXSR1, PA2G4, PAAF1, PABPC1, PABPC4, PABPN1, PAF1, PAFAH1B1, PAICS, PAIP1, PALS2, PAPOLA, PAPSS1, PAPSS2, PARK7, PARN, PARP1, PBK, PBX1, PCBP2, PCGF6, PCID2, PCM1, PCNA, PCNP, PCYOX1, PCYT1A, PDAP1, PDCD10, PDCD2L, PDCD4, PDCD5, PDCD6, PDCD6IP, PDE12, PDIA3, PDIA4, PDLIM1, PDS5B, PDXDC1, PDXK, PEBP1, PELO, PES1, PEX19, PEX3, PEX5, PFDN5, PFDN6, PFKL, PFKP, PFN1, PGAM1, PGAM5, PGD, PGK1, PGM3, PGRMC1, PGRMC2, PHB1, PHB2, PHF10, PHF14, PHGDH, PHIP, PI4K2A, PICALM, PIGK, PIK3C2A, PIK3R4, PIN4, PIP4P1, PIP5K1A, PITHD1, PITPNA, PITPNB, PJA2, PKM, PKP4, PLAA, PLD3, PLEC, PLIN2, PLK1, PLRG1, PLS3, PLXNB2, PML, PMPCB, PMVK, PNMA8A, PNN, PNO1, PNP, PNPT1, POLA2, POLD1, POLE, POLE3, POLR1A, POLR1C, POLR1D, POLR2A, POLR2B, POLR2J, POLR3B, POLR3D, POMP, POR, PPA1, PPIA, PPIB, PPID, PPIF, PPIH, PPIL4, PPM1G, PPP1CA, PPP1CB, PPP1R7, PPP2CA, PPP2R1A, PPP2R1B, PPP2R2A, PPP3R1, PPP4C, PPP6C, PPT1, PRAF2, PRC1, PRDX1, PRDX2, PRDX6, PREB, PREPL, PRIM1, PRIM2, PRKACA, PRKAG1, PRKAR1A, PRKAR2A, PRKCD, PRKCI, PRKDC, PRMT1, PRMT5, PRPF19, PRPF40A, PRPF6, PRPF8, PRPS1, PRPS2, PRPSAP1, PRRC2A, PRRC2C, PRXL2A, PSAT1, PSIP1, PSMA1, PSMA2, PSMA3, PSMA4, PSMA5, PSMA6, PSMA7, PSMB1, PSMB2, PSMB3, PSMB4, PSMB5, PSMB7, PSMC1, PSMC2, PSMC3, PSMC4, PSMC5, PSMC6, PSMD1, PSMD10, PSMD11, PSMD12, PSMD13, PSMD14, PSMD2, PSMD3, PSMD7, PSMD8, PSMD9, PSME3, PSMG1, PSMG3, PTBP1, PTBP3, PTGES3, PTK7, PTMA, PTP4A2, PTPMT1, PTPN1, PTPN23, PTRH2, PUF60, PUM1, PURA, PYGL, QARS1, QNG1, QPRT, QRICH1, RAB10, RAB11FIP5, RAB13, RAB14, RAB18, RAB1A, RAB1B, RAB21, RAB23, RAB2A, RAB35, RAB3GAP2, RAB5C, RAB7A, RAB8A, RAB9A, RAC1, RACGAP1, RACK1, RAD18, RAD21, RAD23A, RAD23B, RAD50, RAD54L2, RADX, RAE1, RALA, RALY, RAN, RANBP1, RANBP2, RANBP6, RANGAP1, RAP2C, RARS1, RB1, RBBP4, RBBP7, RBM14, RBM17, RBM22, RBM25, RBM26, RBM39, RBM4, RBM6, RBMX, RCC1, RCC2, RCCD1, RCN2, RDH11, RDX, RECQL, REEP4, REEP5, RELCH, REPIN1, RER1, RETSAT, REXO2, RFC1, RFC2, RFC3, RFC4, RFC5, RHEB, RHOA, RHOT2, RIF1, RINT1, RNASEH2A, RNF114, RNF126, RNF2, RNF25, RNF40, RO60, RP2, RPA1, RPA2, RPF1, RPIA, RPL10, RPL10A, RPL11, RPL12, RPL13, RPL13A, RPL14, RPL15, RPL17, RPL18, RPL18A, RPL19, RPL21, RPL22, RPL23, RPL23A, RPL24, RPL26, RPL27, RPL28, RPL3, RPL30, RPL31, RPL32, RPL34, RPL35A, RPL36, RPL37A, RPL38, RPL4, RPL5, RPL6, RPL7, RPL7A, RPL7L1, RPL8, RPL9, RPLP0, RPLP2, RPN1, RPS10, RPS11, RPS12, RPS13, RPS14, RPS15A, RPS16, RPS17, RPS18, RPS19, RPS19BP1, RPS2, RPS20, RPS21, RPS23, RPS24, RPS25, RPS26, RPS27, RPS27A, RPS29, RPS3, RPS3A, RPS4X, RPS6, RPS7, RPS8, RPS9, RPSA, RRAGA, RRAGC, RRAS2, RREB1, RRM1, RRP7A, RSF1, RSL1D1, RSU1, RTCB, RTRAF, RUSF1, RUVBL1, RUVBL2, RYBP, S100A10, S100A11, SAAL1, SAE1, SAMHD1, SAR1A, SARNP, SARS1, SART1, SBDS, SCAF1, SCAF11, SCAMP1, SCAMP3, SCAMP4, SCCPDH, SCO2, SCP2, SCPEP1, SCRN1, SDCBP, SDHA, SEC11A, SEC22B, SEC23A, SEC23B, SEC23IP, SEC31A, SEC61A1, SEC63, SEH1L, SELENOI, SEPHS1, SEPTIN11, SEPTIN2, SEPTIN7, SEPTIN9, SERBP1, SERINC1, SERPINB6, SET, SF3A1, SF3A3, SF3B1, SF3B2, SF3B3, SF3B5, SF3B6, SFPQ, SFXN1, SGPL1, SGTA, SH3BGRL, SH3GL1, SH3GLB1, SHCBP1, SHMT1, SIN3A, SKP1, SLC12A2, SLC12A7, SLC12A9, SLC16A1, SLC1A4, SLC1A5, SLC25A10, SLC25A11, SLC25A22, SLC25A24, SLC25A3, SLC25A4, SLC25A5, SLC25A6, SLC27A2, SLC27A3, SLC29A1, SLC2A1, SLC2A3, SLC38A2, SLC39A10, SLC3A2, SLC44A1, SLC4A2, SLC4A7, SLC6A15, SLC7A1, SLC7A3, SLC7A5, SMAD4, SMAD5, SMARCA2, SMARCA4, SMARCA5, SMARCAD1, SMARCC1, SMARCC2, SMARCD1, SMARCE1, SMC1A, SMC2, SMC3, SMC4, SMC6, SMN1, SMPD4, SMU1, SNAP23, SNCA, SND1, SNRNP200, SNRNP40, SNRNP70, SNRPA, SNRPA1, SNRPB2, SNRPD3, SNRPE, SNRPN, SNU13, SNW1, SNX1, SNX2, SNX3, SNX5, SNX6, SOD1, SON, SPAG9, SPART, SPC24, SPCS3, SPEN, SPTAN1, SPTBN1, SPTBN2, SPTLC1, SQSTM1, SRI, SRM, SRP14, SRP54, SRP68, SRP72, SRP9, SRPRA, SRPRB, SRRT, SRSF1, SRSF11, SRSF3, SRSF4, SRSF5, SRSF7, SRSF9, SSB, SSBP1, SSR4, SSRP1, SSU72, ST13, STAM, STARD3NL, STAT3, STEEP1, STIP1, STK11IP, STK26, STMN1, STOML2, STRAP, STT3A, STUB1, STX12, STX3, STX4, STX5, STX7, STXBP1, STXBP3, SUB1, SUGP2, SULT1A1, SUMO1, SUN1, SUPT16H, SURF4, SUZ12, SV2A, SYAP1, SYMPK, SYNCRIP, TAB1, TACC1, TACC3, TALDO1, TARDBP, TARS1, TASOR, TBC1D15, TBCB, TBCD, TBCE, TBL2, TBP, TCAF1, TCEA1, TCEAL4, TCERG1, TCF25, TCP1, TDP2, TEAD1, TECR, TELO2, TEX10, TEX264, TFAM, TFG, TFIP11, THOC2, THOC3, THOP1, THRAP3, THUMPD1, TIAL1, TIMELESS, TIMM10, TIMM44, TIMM8A, TJP1, TK1, TKT, TLE1, TLE5, TLN1, TM9SF3, TMBIM6, TMCO1, TMED9, TMEM106B, TMEM165, TMEM201, TMEM209, TMEM214, TMEM33, TMPO, TMT1A, TMX1, TNPO1, TNPO2, TOE1, TOLLIP, TOM1, TOM1L1, TOMM5, TOMM70, TOP1, TOP2A, TOP2B, TOR1AIP1, TP53, TPD52, TPD52L1, TPD52L2, TPI1, TPM3, TPM4, TPP2, TPR, TPT1, TPX2, TRA2B, TRABD, TRAFD1, TRAP1, TRAPPC1, TRAPPC3, TRIM25, TRIM27, TRIM28, TRIM65, TRIP12, TRIP13, TRMT112, TRRAP, TSC22D2, TSG101, TSN, TSNAX, TSPAN6, TSR2, TTC19, TTC4, TTC5, TTC7B, TTC9C, TTF2, TTK, TTLL12, TUBA1C, TUBB, TUBB6, TUBG1, TUBGCP2, TUFM, TXLNA, TXN, TXNDC17, TXNL1, TXNL4A, TXNRD1, TYMS, U2AF1, U2AF2, U2SURP, UAP1, UBA1, UBA2, UBA3, UBA6, UBAP2L, UBE2A, UBE2C, UBE2E3, UBE2G1, UBE2G2, UBE2I, UBE2K, UBE2L3, UBE2M, UBE2N, UBE2O, UBE2Q1, UBE2R2, UBE2S, UBE2T, UBE2Z, UBE3A, UBE3C, UBE4A, UBE4B, UBFD1, UBL4A, UBLCP1, UBQLN1, UBQLN2, UBQLN4, UBR1, UBR2, UBR4, UBR5, UBR7, UBTD2, UBXN1, UBXN7, UCHL1, UCHL5, UCK2, UFC1, UFD1, UFL1, UHRF1, UIMC1, UNC45A, UPF1, UQCR10, UQCRC2, UQCRH, URB1, USP1, USP10, USP11, USP14, USP15, USP16, USP19, USP22, USP24, USP33, USP34, USP48, USP5, USP7, USP9X, UTP15, UTP18, UTP4, VAMP7, VAMP8, VANGL1, VANGL2, VAPA, VAPB, VARS1, VAT1, VBP1, VCL, VCP, VCPIP1, VDAC1, VDAC2, VDAC3, VIM, VPS13A, VPS13C, VPS18, VPS26A, VPS33A, VPS35, VPS45, VPS4B, VPS52, VRK1, VTA1, VTI1B, WAPL, WDHD1, WDR11, WDR12, WDR3, WDR41, WDR43, WDR44, WDR48, WDR6, WDR73, WDR75, WDR82, WDTC1, WIPI2, WIZ, WLS, WRNIP1, XPC, XPO1, XPO5, XRCC4, XRCC5, XRCC6, XRN2, YARS1, YBX1, YBX3, YEATS4, YKT6, YLPM1, YOD1, YTHDF2, YWHAB, YWHAE, YWHAG, YWHAH, YWHAQ, YWHAZ, ZC3H14, ZC3H15, ZC3HAV1, ZC3HAV1L, ZCCHC12, ZFC3H1, ZFR, ZFYVE16, ZMPSTE24, ZMYM3, ZMYM4, ZNF280C, ZNF512, ZNF598, ZNF629, ZNF768, ZNHIT6, ZNRD2, ZPR1, ZRANB2, ZWINT, ZZEF1

Column: 41419_2023_6172_MOESM2_ESM.xlsx-USP1vsEM-Gene_name
Caption: upregulated upon USP1 overexpression and which also exhibited reduced levels of deubiquitination. We identified 38**4**  supplementary table 4: mass spectrometry
Genes (1010): AARSD1, ABAT, ABCB10, ABR, ABRACL, ABRAXAS2, ACAA1, ACAD10, ACOT13, ADARB1, ADGRE5, ADGRL2, ADH5, ADPRS, AFG2A, AGA, AGPAT1, AGRN, AIF1L, AK3, AKAP17A, AKR7A2, AKT1, ALAS1, ALDH16A1, ALDH1A1, ALDH2, ALG6, ALKBH2, AMFR, AMZ2, ANAPC4, ANKHD1, ANKRD27, ANKZF1, ANXA1, ANXA7, AP2S1, APC, APLP2, ARG2, ARHGAP19, ARHGAP5, ARHGEF40, ARID3B, ARID4B, ARK2N, ARL2BP, ARL5B, ARL6, ARL6IP5, ARL8A, ARMC10, ARMC8, ARMC9, ARMCX3, ARMH3, ARPP19, ASF1B, ASMTL, ASS1, ATAD5, ATG16L1, ATG7, ATG9A, ATL1, ATP1B1, ATP5IF1, ATP5MK, ATP6AP1, ATP6V0A1, ATP6V1A, ATPAF2, ATR, B3GLCT, BAD, BAG3, BAG4, BAIAP2, BAK1, BASP1, BCAR1, BCCIP, BIN1, BLOC1S1, BLTP3A, BPTF, BRD1, BRD3, BRD8, BRMS1L, BUB1, BUD13, BUD23, BUD31, BZW1, C11orf68, C2CD5, C2orf69, C8orf33, C8orf82, C9orf78, CA2, CA8, CACNA2D1, CACUL1, CADM1, CAMK1, CAMSAP3, CAP2, CAPN7, CARMIL1, CARNMT1, CASP2, CASP6, CASP7, CASP8, CBX4, CBX5, CCDC43, CCDC59, CCDC8, CCDC88A, CCNC, CCNH, CCNK, CD276, CD2BP2, CD46, CD58, CD63, CDC40, CDC42BPB, CDCA3, CDH1, CDH2, CDK1, CDK16, CDK5RAP2, CDK7, CENPC, CENPF, CENPV, CEP131, CEP290, CERS2, CERT1, CETN3, CGGBP1, CHCHD1, CHCHD5, CHD3, CHD8, CHEK2, CHID1, CHM, CHMP7, CHUK, CIAO1, CIT, CKS1B, CLN5, CNN2, CNOT10, CNOT7, CNPY3, COA6, COA7, COG5, COQ8B, CORO1A, COTL1, COX5B, COX7A2L, COXFA4, CPSF7, CRABP2, CRAT, CRBN, CREG1, CRK, CRYZ, CRYZL1, CTDP1, CTDSPL2, CTNNA1, CTNNAL1, CTNNB1, CTSA, CTSL, CTTNBP2NL, CUL4A, CUL7, CXorf38, CYB5R1, CYP51A1, DAGLB, DCP1B, DDAH1, DDHD2, DDX11, DDX19B, DDX49, DENND4C, DERL1, DERPC, DESI1, DFFA, DFFB, DHRS4, DIAPH2, DICER1, DIPK2A, DIS3L2, DLAT, DLG3, DLGAP5, DNAJB1, DNAJB6, DNAJC1, DNAJC17, DNAJC9, DNPH1, DOCK11, DOCK6, DOHH, DPY19L1, DRAP1, DSCC1, DTD1, DTNBP1, DUS1L, DUS3L, DUSP3, DUSP9, DYNC1LI2, DYNC2I2, DYNLT1, ECD, ECT2, EDEM3, EDF1, EDRF1, EEF1A2, EEPD1, EHHADH, EIF1, EIF2AK4, EIF2B5, EIF4E2, ELAVL2, ELMO2, ELP1, EML4, EPB41L1, EPN2, EPS8, ERCC1, ERCC4, ERCC6L, ERGIC1, ERI1, ERP44, ESD, ESYT1, ESYT2, ETHE1, EXD2, EXOC6, F11R, FABP5, FADD, FADS2, FAM120B, FAM20B, FAM91A1, FAR1, FBXL12, FBXO11, FBXO2, FBXO3, FBXO7, FHL2, FHL3, FHOD1, FIRRM, FKBP2, FLCN, FLNC, FLOT2, FLYWCH2, FMNL2, FN3KRP, FNTA, FOXC1, FOXO3, FPGT, FRA10AC1, FRG1, FRYL, FSCN1, FSD1, FSTL1, FTH1, FTL, G6PD, GALE, GALK1, GALNT1, GAN, GATA4, GATAD2B, GATC, GBE1, GCAT, GCC1, GCDH, GEMIN6, GEMIN7, GEMIN8, GFER, GFPT2, GFUS, GGCT, GGH, GHDC, GID8, GIT2, GLA, GLE1, GLOD4, GLT8D1, GLTP, GLYR1, GMEB1, GMFB, GMPPB, GMPR2, GNAI1, GNAI3, GNG12, GNL1, GNPAT, GNS, GOLGA5, GOLM1, GOLPH3L, GOPC, GOSR1, GOT1, GPAT4, GPATCH1, GPC3, GPC4, GPC6, GPRASP2, GPSM1, GPX1, GPX4, GSK3A, GSPT2, GSS, GSTK1, GTF2H4, GTPBP2, GTPBP3, GTPBP8, H1-0, H1-10, H1-4, H4C1, HACD3, HARS2, HAUS3, HAX1, HDAC8, HEBP1, HERC4, HGH1, HIF1AN, HIP1, HJURP, HK1, HMGA1, HMGCS1, HMGN1, HMGN2, HMGXB4, HNRNPH1, HOOK3, HPCAL1, HPS3, HSD17B7, HSPA12A, HSPA13, HSPA2, HSPB1, HUS1, IARS2, IBTK, IDH3A, IDH3G, IDI1, IFI30, IFIT5, IFT172, IFT27, IGSF3, IGSF8, IKBIP, IKBKB, IMP4, INA, INTS10, INTS2, INTS8, IP6K1, IQGAP2, IRAK1, IRF2BP1, IRGQ, ISG15, ISOC2, ITGA5, ITPA, ITPRIP, JUN, KAT6A, KCTD12, KDELR1, KDM4B, KEAP1, KHK, KIDINS220, KIF20B, KIF21A, KIF2C, KIF3A, KIF3B, KIF5C, KLHL7, KNSTRN, LAMB2, LAMP2, LAMTOR1, LANCL2, LARP4B, LARP7, LASP1, LBR, LCMT1, LETMD1, LGALS1, LGALS3BP, LGALSL, LIMS1, LIN28B, LIPA, LMO7, LPCAT2, LRP1, LRPAP1, LRRC41, LRRC8A, LRRC8E, LRSAM1, LSG1, LSM3, LSR, LYRM4, LZIC, MACROD1, MAD2L1BP, MAK16, MAN1A2, MAN1B1, MAN2A1, MAP2K3, MAP3K20, MAPRE2, MAPRE3, MAPT, MARCKS, MARCKSL1, MARK3, MASTL, MAX, MBOAT7, MCAT, MCFD2, MCL1, MCM3AP, MCM8, MEAF6, MED10, MED18, MED22, METTL1, METTL14, METTL15, METTL16, METTL17, MGARP, MGME1, MGST1, MGST3, MICALL1, MICOS13, MICU1, MICU2, MID1, MIF, MKLN1, MLST8, MMS22L, MORC2, MORC3, MORC4, MPDU1, MPZL1, MRPL1, MRPL15, MRPL18, MRPL2, MRPL33, MRPL50, MRPL53, MRPS12, MRPS18C, MRPS23, MRPS25, MRPS26, MRPS30, MRPS33, MRPS7, MRPS9, MTARC1, MTMR3, MTO1, MTPAP, MYCBP, MYEF2, MYG1, MYO1E, N4BP1, NAA15, NAGLU, NCEH1, NCKIPSD, NCOA2, NCSTN, NDRG1, NDUFA13, NDUFAF2, NDUFB1, NDUFB6, NEFM, NENF, NEXN, NF1, NFKB2, NFRKB, NGLY1, NIBAN2, NIT1, NKAP, NME4, NMNAT1, NNT, NOB1, NOL6, NOL8, NOP10, NOSIP, NPC1, NPC2, NQO2, NSD1, NSD2, NSDHL, NSUN6, NT5C2, NT5C3A, NT5DC2, NTPCR, NUBPL, NUCKS1, NUDCD3, NUDT2, NUP50, NVL, OARD1, OBSL1, OCIAD1, OCRL, OGA, OGFOD3, OMA1, ORC2, ORC4, OSBPL1A, OSBPL9, OTUD3, OXCT1, P3H4, PAAF1, PACS1, PAGR1, PANK4, PAPSS1, PARP1, PARVB, PAXX, PBXIP1, PCK2, PCNP, PCNT, PCYOX1, PCYOX1L, PDAP1, PDCD4, PDE4DIP, PDK1, PDSS1, PDSS2, PDXDC1, PDZD8, PECR, PELO, PEPD, PEX16, PEX5, PFKP, PGAP4, PGM2L1, PGRMC1, PHACTR4, PHF21A, PHF23, PHPT1, PIK3C3, PINX1, PIP4P1, PJA2, PLAT, PLD3, PLEKHA5, PLIN2, PML, PMM2, PNO1, POGLUT2, POLE2, POLE3, POLE4, POLG2, POLR3A, POLR3F, POMP, PON2, POP1, POP7, PPA1, PPCS, PPFIBP1, PPIH, PPIL1, PPIL2, PPM1A, PPOX, PPP1R12A, PPP1R14B, PPP1R2, PPP2R1B, PPP2R2D, PPP2R5A, PPP4R1, PPT1, PRAF2, PRKAA2, PRKAR1A, PRMT9, PROCR, PRPS1, PRXL2A, PSIP1, PSMB3, PSMB6, PSMD10, PSME3IP1, PSMG4, PTGR2, PTMA, PTPA, PTPN13, PTPRF, PUS1, PVR, PXK, PXN, PYGB, QNG1, QPRT, RAB11FIP5, RAB29, RAB31, RAB34, RAB3A, RAB3GAP1, RAB3GAP2, RAB4A, RAB5B, RAB9A, RABEPK, RABL6, RAC3, RAD23A, RAD51C, RAD9A, RAF1, RAI14, RALA, RALB, RAMAC, RANBP10, RANBP6, RAP2C, RASA1, RB1CC1, RBBP9, RBM19, RBM34, RBM45, RCCD1, RCOR1, RDH10, RDH13, REPIN1, RFC4, RFK, RFX5, RHOT1, RINT1, RIOK2, RIPK1, RNASET2, RNF114, RNF25, RPAP1, RPF1, RPL19, RPL34, RPP25L, RPP38, RPP40, RPS6KA3, RPUSD2, RRAGA, RRAS, RRAS2, RSBN1L, RSU1, RTF1, RTN3, RWDD1, SACK1D, SAMD1, SAP130, SAP30BP, SASS6, SCAF1, SCAF8, SCAMP2, SCAMP3, SCARB1, SCFD2, SCPEP1, SCYL3, SDAD1, SDCBP, SEC16A, SEC22B, SEL1L, SELENBP1, SELENOI, SEPHS1, SEPHS2, SEPTIN10, SERPINB1, SERPINH1, SETD1A, SETD2, SETD5, SETDB1, SGF29, SH3BGRL, SH3GLB2, SH3PXD2B, SHC1, SHCBP1, SHOC2, SIKE1, SIN3B, SINHCAF, SIX4, SKIC2, SLC25A12, SLC25A13, SLC25A16, SLC25A19, SLC25A20, SLC25A5, SLC27A2, SLC27A4, SLC29A1, SLC33A1, SLC38A2, SLC39A10, SLC6A15, SLC7A1, SLC7A3, SLTM, SLX9, SMAD4, SMAD5, SMAP2, SMARCA1, SMG1, SMS, SNAP47, SNAPIN, SND1, SNF8, SNIP1, SNX30, SNX4, SOD2, SORD, SP1, SPATS2L, SPDL1, SPRYD4, SPRYD7, SQLE, SQSTM1, SS18, SSBP1, STARD7, STOM, STRIP1, STX18, STX7, SULT1A1, SUN2, SUOX, SUPT4H1, SUPT7L, SUPV3L1, SURF6, SUV39H2, SV2A, SYPL1, SYVN1, TADA2B, TAF10, TAF2, TAF4, TAF6L, TATDN1, TBC1D10A, TBC1D10B, TBC1D13, TBC1D9B, TBCB, TBL2, TBP, TCEAL4, TDP1, THG1L, THUMPD3, TIMM8A, TK1, TMED2, TMEM126B, TMEM14C, TMEM222, TMEM263, TMEM70, TMEM9, TMLHE, TMT1B, TOE1, TOM1, TOMM7, TONSL, TOP2B, TOR1B, TOR3A, TOX4, TP53, TP53RK, TPD52L1, TPRKB, TPT1, TRAFD1, TRAPPC1, TRAPPC3, TRAPPC5, TRIM27, TRIM4, TRIM65, TRIP11, TRIP4, TRMT10A, TRMT2A, TRMT2B, TRMT5, TSC22D2, TSEN34, TSFM, TSG101, TSLIG2, TSLIG3A, TSPAN6, TSPO, TSR1, TST, TTC28, TTC7B, TTI1, TTK, TUBA4A, TUBB4A, TUBGCP3, TUT4, TXN2, UBAP2, UBE2R2, UBE2Z, UBP1, UBQLN4, UBR1, UBR2, UCK2, UFL1, UFM1, UGDH, UGT8, UIMC1, ULBP3, UQCC4, UQCRB, URI1, USP1, USP14, USP33, USP34, USP47, VANGL1, VARS2, VCPIP1, VDAC3, VPS26C, VPS52, VRK3, WASHC3, WASHC5, WDCP, WDR11, WDR37, WDR4, WDR48, WDR54, WDR62, WDR70, WDR83, WDSUB1, WLS, WNK2, WTAP, WWOX, XYLB, YBX3, YES1, YWHAH, ZBTB35, ZBTB40, ZC3H13, ZC3H7B, ZC3H8, ZCCHC12, ZFP62, ZFPL1, ZFYVE16, ZHX2, ZKSCAN4, ZNF22, ZNF281, ZNF385A, ZNF48, ZNF512B, ZNF579, ZNF592, ZNF593, ZNF622, ZNF787, ZNHIT6, ZNRD2, ZWINT, ZYG11B
